Paper: PMC11533104
Gene lists read by software from the paper's tables and supplementary files (Rummagene). Names were converted to human gene symbols, whatever the organism studied; row order is not kept.

Column: PSP4-13-1513-s001.pdf-0-Unnamed_0
Genes (5): SLCO1B3, CYP2C8, SLCO1B1, CYP3A5, CYP3A4
